Paper: PMC5869907
Source: Rummagene, which extracts columns of genes from supplementary tables. Genes are given as human symbols even where the study used another organism, and not in the table's order.

Column: fphar-09-00140.nxml--Gene
Caption: Table **1**  The sequences of the PCR forward and reverse primers and amplification temperatureGAPDHHO-1SOD2Nrf2IL-1βIL-6TNF-αVEGF
Genes (5): SOD2, IL6, HMOX1, GAPDH, VEGFA
